Paper: PMC12491291
Source: Rummagene, which extracts columns of genes from supplementary tables. Genes are given as human symbols even where the study used another organism, and not in the table's order.

Column: Table7.xlsx-Sheet1-Unnamed_3
Genes (26): ANGPTL4 APP CADM1 COL1A1 COL1A2 COL4A1 COL4A2 COL6A1 COL6A2 COL6A3 ESAM F11R FN1 INS LAMA4 LAMB1 LAMB3 MDK PECAM1 PGF PRSS1 PRSS3 SPP1 THBS1 THBS2 VEGFA

Column: Table7.xlsx-Sheet1-Unnamed_4
Genes (14): CADM1 CD44 CD74 CDH11 ESAM F11R F2R F2RL3 FLT1 INSR NUCLEOLIN PECAM1 SDC2 SDC4
